Paper: PMC12597565
Gene lists read by software from the paper's tables and supplementary files (Rummagene). Names were converted to human gene symbols, whatever the organism studied; row order is not kept.

Column: main.nxml-Table_1-KMT2A_gene_partner
Genes (20): KNL1 HPSE2 MYB CREBBP AFDN STPG1 TET1 AFF1 BCL9L SNAPC3 MLLT6 SEPTIN9 MLLT10 ARMC3 SEPTIN2 RC3H1 ELL MLLT1 MLLT3 SLC37A1

Column: mmc1.docx-0-KMT2A_Partner_Gene
Genes (11): SNAPC3 BCL9L SEPTIN9 RC3H1 HPSE2 CREBBP MYB SEPTIN2 TET1 ARMC3 ELL
